Paper: PMC7037175
Gene lists read by software from the paper's tables and supplementary files (Rummagene). Names were converted to human gene symbols, whatever the organism studied; row order is not kept.

Column: dmso-13-463.nxml--DM_v_CN
Caption: 30 genes with the highest degrees of connectivity for each group are shown in **Table 3**  Identified of the Hub Genes of Different Groups of GSE95849 by Degree and MCODE-Score of Cytoscape SofewareNameICAM1CCR2NFKBIAIL17ACCL19RELBCXCL10TNFRSF1ACSF1MMP9FOSCD44JUNMAPK3TLR4IL1BCASP1CX3CR1CXCL2TNFCCL20CXCL8TLR7
Genes (34): CCR5 SELL TLR2 CLEC4D ELANE MMP9 CXCL1 C3AR1 TLR10 TLR8 ARG1 TREM1 IL1RN CCR2 CD36 CAMP HCK TOLLIP MNDA CX3CR1 CCR1 MYD88 CXCR2 TLR4 IL1B CXCL2 PTGS2 CD93 GPR84 FPR1 TLR5 TLR6 FPR2 CD53

Column: dmso-13-463.nxml--DPN_v_DM
Genes (22): CX3CR1 FPR2 CCR5 TLR6 CCR2 CXCL1 CXCL2 PTGS2 IL1RN FPR1 CCR1 IL1B C3AR1 TLR2 SELL TREM1 TLR8 TLR4 ARG1 MMP9 CXCR2 MYD88

Column: dmso-13-463.nxml--Unnamed_4
Genes (30): CYBB SELL CASP1 MNDA CCR5 JAK2 HCK TLR2 STAT1 CXCL1 TLR8 MAPK14 CD44 TLR4 FPR2 TP53 FN1 PTGS2 FOS MMP9 TLR7 TLR1 CSF1R FCGR2B MYD88 CCR2 TLR6 ESR1 C3AR1 HSPA8

Column: dmso-13-463.nxml--Unnamed_6
Genes (24): MYD88 TP53 CD44 PTGS2 TLR4 TLR1 STAT1 TLR2 MMP9 CCR5 CASP1 CXCL1 JAK2 FN1 CSF1R TLR6 SELL FOS CCR2 MAPK14 FCGR2B TLR8 CYBB TLR7

Column: dmso-13-463.nxml--Unnamed_8
Genes (30): MMP9 CASP1 IRF8 CXCL10 TNFRSF1A NPY TNF JUN CD44 LPAR1 IL1B CXCL8 CAT ICAM1 CCR2 CCL20 MAPK3 EDN1 ESR1 CX3CR1 CXCL2 FOS TLR7 TLR4 BDNF RELB CSF1 CCL19 IL17A NFKBIA

Column: dmso-13-463.nxml--Unnamed_10
Genes (23): CCL19 JUN ICAM1 CXCL10 CCR2 TLR4 MAPK3 CCL20 FOS MMP9 RELB CSF1 CASP1 TNFRSF1A TNF IL1B CX3CR1 CXCL2 NFKBIA IL17A TLR7 CD44 CXCL8
